Paper: PMC9629848
Source: Rummagene, which extracts columns of genes from supplementary tables. Genes are given as human symbols even where the study used another organism, and not in the table's order.

Column: KCBT_23_2136465.nxml--Primer_name
Caption: genes were designed and produced by TaKaRa Bioengineering Co., LTD., and are summarized in **Table 1**  The sequence of primer in qRT-PCRSTEAP1STEAP2STEAP3STEAP4CDH1CDH2VIMSNAILSLUGTWISTACTB
Genes (11): ACTB, CDH1, CDH2, SNAI1, SNAI2, STEAP1, STEAP2, STEAP3, STEAP4, TWIST1, VIM
